Paper: PMC13801039
Gene lists read by software from the paper's tables and supplementary files (Rummagene). Names were converted to human gene symbols, whatever the organism studied; row order is not kept.

Column: v1.xml-Table_1-Molecule
Genes (5): IFI16, DDX41, ZBP1, TLR9, AIM2
